Paper: PMC10234541 (part 1 of 2)
Gene lists read by software from the paper's tables and supplementary files (Rummagene). Names were converted to human gene symbols, whatever the organism studied; row order is not kept.

Column: pbio.3002124.s007.xlsx-All_cells-Unnamed_1
Caption: enterocytes populations (Fig 1B–1D). Each cluster exhibited distinct gene expression markers (Fig 1D and **S2 Table**)  Markers of all cells and subset clusters. In the first tab: markers for the 8 cell type clusters, identified by the FindAllMarkers command in Seurat.Markers included have a log-fold above 1 and expressed in at least 50% of the cluster cells. In all the rest of the tabs: Markers for each of cell subtype (Myeloid, T/NK cells, vascular/lymphatic endothelial cells, enterocytes, and fibroblasts) clusters (compared internally to the other clusters in the same cell subtype), identified by the FindAllMarkers command in Seurat. Markers included have a log-fold above 0.6 and expressed in at least 25% of the cluster cells.(XLSX)  Click here for additional data file
Genes (19): ARHGDIB, CD247, CD3D, CD3E, CD3G, CD52, CD7, CD96, CORO1A, EVL, GIMAP7, IL7R, ITM2A, LTB, NCOR2, PDCD4, PTPRC, RGS10, SARAF

Column: pbio.3002124.s007.xlsx-All_cells-Unnamed_2
Genes (74): ABCA1, ANXA5, APLP2, AQP9, ASAH1, ATP13A3, ATP2B1, ATP6V0B, ATP6V1F, BRI3, C5AR1, CCL3, CD14, CD68, CEBPB, COXFA4L3, CREG1, CSTB, CTSB, CTSD, CTSL, CXCL2, CXCL3, CXCL8, CYBA, CYBB, CYP1B1, EREG, FCER1G, FTH1, FTL, GLUL, IFI30, IL1B, KYNU, LAPTM5, LIMS1, MAFB, MGST1, MS4A7, NAMPT, NCF2, NINJ1, NPC2, OLR1, PDE4DIP, PID1, PILRA, PLA2G7, PLAUR, PLIN2, PPIF, PSAP, RNF130, S100A4, S100A8, S100A9, SDC2, SDCBP, SEMA6B, SERPINB2, SLC11A1, SLC25A37, SLC43A2, SLC7A11, SOD2, SPI1, SRGN, TALDO1, THBS1, TIMP1, TYROBP, VCAN, ZFYVE16

Column: pbio.3002124.s007.xlsx-All_cells-Unnamed_3
Genes (103): ABHD11, ACTN4, AGPAT2, AGR2, AMN, ANXA1, ANXA2, ANXA3, AREG, ASS1, ATP1B1, C19orf33, C6orf132, CAMK2N1, CD24, CDH17, CEACAM1, CEACAM6, CES2, CLDN3, CLDN4, CLDN7, CLTB, CYP3A5, CYSTM1, DSG2, DSP, EIF6, ELF3, EPB41L2, EPCAM, EZR, F2RL1, FABP2, FHL2, FLNB, GALNT5, GPRC5A, GSTA1, HMGA1, HPGD, ITGB4, JPT1, JUP, KLF5, KRT18, KRT19, KRT20, KRT8, LAMA3, LAMB3, LAMC2, LGALS3, LGALS4, LIPH, LMO7, LSR, MACC1, MAL2, MALL, MGST3, MISP, MT1E, MT1F, MT1G, MT1H, MT1X, MT2A, MUC13, MUC17, MYL12B, MYO6, OCLN, OLFM4, PERP, PHGR1, PLIN3, PRAP1, PRSS3, PRSS8, RAB11FIP1, RAB5IF, RBP2, S100A10, S100A14, S100A16, S100A6, SDCBP2, SELENOP, SERPINA1, SERPINB1, SFN, SPINT1, SPINT2, STOM, TINAGL1, TM4SF1, TM4SF20, TNFRSF12A, TPM1, TSPAN8, UPP1, VDAC2

Column: pbio.3002124.s007.xlsx-All_cells-Unnamed_4
Genes (67): ACKR3, ACVRL1, ADAMTS9, ADGRL4, AKAP12, ANGPT2, APP, ARHGAP29, BMP2, C11orf96, CAV1, CCND1, CD59, CD93, CDH5, CLDN5, COL4A1, COL4A2, CTHRC1, ECSCR, EGFL7, EMP1, ESAM, F2RL3, FKBP1A, FLT1, FOS, GJA1, GNG11, HES1, HSPB1, HSPG2, ICAM1, ICAM2, ID1, ID3, IFI27, IFITM3, IGFBP7, JAG1, JUNB, KDR, LAMA4, MCAM, MYCT1, PECAM1, PGF, PKIG, PNP, PODXL, PPFIBP1, PRSS23, PXDN, RAI14, RAMP2, RHOB, S100A13, SASH1, SERPINE1, STC1, SYNJ2, TCF4, TFPI, TFPI2, TM4SF1, WWTR1, YBX3

Column: pbio.3002124.s007.xlsx-All_cells-Unnamed_5
Genes (5): CD37, CD79A, CD79B, MS4A1, TCL1A

Column: pbio.3002124.s007.xlsx-All_cells-Unnamed_6
Genes (74): ABL2, AKR1C1, BGN, C11orf96, C1R, C1S, CALD1, CCDC80, CCN1, CD44, CKAP4, CLMP, COL1A1, COL1A2, COL3A1, COL5A2, COL6A1, COL6A2, COL6A3, CXCL1, CXCL3, DCBLD2, DCN, EGR1, EIF4A1, FBLN1, FGF2, FGFR1, FN1, FOS, FOSB, FSTL1, GAL, GEM, HAS2, IER3, IL11, INHBA, LIF, LUM, MEDAG, MMP2, MT2A, OAF, PAPPA, PCOLCE, PDLIM4, PDPN, PLAU, PRRX1, PTGS2, RCN1, RCN3, RND3, SELENOM, SERPINE1, SERPINE2, SERPINF1, SERPINH1, SPARC, SPON2, SPRY2, SRGAP1, SRM, TFPI2, TIMP1, TIMP3, TMEM158, TNC, TNFAIP6, TNFRSF12A, TPM2, VASN, VEGFA

Column: pbio.3002124.s007.xlsx-All_cells-Unnamed_7
Genes (102): ACTB, ADAM19, ALDH2, ANXA6, ARHGAP10, ARL6IP5, BASP1, BCL2A1, BIRC3, CCL17, CCL22, CCR7, CD40, CD74, CD83, CD86, CELF2, CERS6, CFP, CIITA, CMTM6, COTL1, CRIP1, CSF2RA, CST7, CYRIA, CYTH1, DAPP1, DBI, DUSP5, EBI3, FNBP1, FSCN1, GPR157, GPR183, GPX4, HLA-DMA, HLA-DPA1, HLA-DPB1, HLA-DQA1, HLA-DQA2, HLA-DQB1, HLA-DRA, HLA-DRB1, HLA-DRB5, ID2, IDO1, IL2RA, IL4I1, IL7R, IRF4, KDM2B, LAD1, LAMP3, LCP1, LMNB1, LSP1, LY75, LYZ, MALT1, MARCKS, MARCKSL1, MGLL, MRPS6, MYO1G, NAA25, NFKB1, NIBAN1, NR4A3, NUB1, OSTF1, PALLD, PNRC1, POGLUT1, PPA1, PTGIR, PTPN1, RAB8B, RAB9A, RAMP1, RASSF4, REL, RFTN1, RGS1, SAMSN1, SAT1, SEC61B, SINHCAF, SLC5A3, SOCS1, STK4, SYNGR2, TBC1D4, TFRC, TMEM123, TMSB4X, TNFAIP2, TNFAIP8, TRAF1, TSPAN33, TXN, TYMP

Column: pbio.3002124.s007.xlsx-All_cells-Unnamed_8
Genes (61): AGR2, BEX1, CALY, CAMK2N1, CDH1, CDH17, CHGA, CHGB, CLDN4, CLDN7, CLU, CPE, CRYBA2, CYSTM1, DNAJC12, DPEP1, DSC2, DSP, DST, EPCAM, FXYD3, GCLM, ITGA2, KCTD12, KIF1A, KLF5, KRT19, LAMA3, LGALS4, MAP1B, MDK, MUC13, NR0B2, PAM, PCSK1, PCSK1N, PKIB, PRSS3, PTPRN, RAB3B, REG4, RGS2, S100A14, S100A6, SCG2, SCG3, SCG5, SCGN, SCT, SERINC2, SPINK1, SPTBN1, SYP, TENT5A, TFF1, TFF3, TM4SF4, TM4SF5, TRNP1, TTR, VGF

Column: pbio.3002124.s007.xlsx-Myeloid-Unnamed_1
Genes (229): ABCA1, ABL2, ACSL1, ACSL5, ADM, AGTRAP, AIFM2, AK4, AKR1B1, AKR1C1, AMPD3, ANXA1, ANXA5, AP1S2, AQP9, ARF1, ARID5B, ASPH, ATP13A3, ATP2B1, ATP6V1B2, ATP6V1F, ATP6V1H, BCAT1, BRI3, BTG3, C1orf122, C3, CCL2, CCL20, CCL3, CCL3L1, CCL4, CCL4L2, CCL7, CD44, CD48, CD55, CD82, CDC42EP3, CDK5RAP2, CEBPB, CHIC2, CITED2, CKAP4, CLEC4E, COXFA4L3, CREG1, CSGALNACT2, CSTB, CTSL, CXCL1, CXCL2, CXCL3, CXCL5, CXCL8, CYBB, DDIT4, DENND5A, DNAJB9, DNAJC3, DNTTIP2, DRAM1, EAF1, EHD1, EIF1B, EIF5, ELOC, EMP3, EREG, ETS2, F3, FCAR, FCER1G, FERMT3, FTH1, G0S2, GCH1, GCLM, GLIS3, GLRX, GNG11, GPR84, HK2, ICAM1, IER3, IGSF6, IL1A, IL1B, IL6, INHBA, IRAK2, IRAK3, IRS2, ITGB8, KLHL21, KYNU, LAT, LILRB4, LYN, MAFG, MAP1LC3A, MAP1LC3B, MAP2K3, MAP3K20, MAP3K4, MAPK6, MARCO, MDM2, MET, METTL9, MGST1, MMP14, MMP9, MPC2, MPZL1, MS4A7, MSANTD3, MSC, MT1E, MT1F, MT1G, MT1X, MT2A, MTF1, MXD1, NAMPT, NBN, NBPF19, NFKBIA, NFKBIZ, NINJ1, NQO1, NR3C1, NRBP1, NRIP3, OPTN, OSBPL8, OSGIN2, OSM, PDE4DIP, PFKFB3, PHACTR1, PHLDA2, PID1, PILRA, PLAUR, PLEK, PLEKHB2, PLP2, PNP, PNPLA8, PNRC1, PPIF, PPP1R15A, PPP4R2, PRDX1, PSMA7, PSMB7, PTGR1, PTGS2, PTPN12, PTPRE, RAB13, RAB5IF, RAB7A, RAC2, RB1CC1, RHEB, RHOQ, RILPL2, RIPK2, RIT1, RNF13, RPGR, RPS20, S100A9, SDCBP, SEC22B, SEC61G, SEC62, SELENOK, SELENOS, SERPINA1, SERPINB2, SERPINB8, SH3BP5, SLC11A2, SLC16A6, SLC25A37, SLC2A6, SLC30A1, SLC39A8, SLC3A2, SLC7A11, SNAPC1, SNX10, SNX9, SOCS3, SOD2, SPAG9, SPCS2, SQSTM1, ST3GAL1, STK17A, TBC1D12, TBC1D7, TCEAL9, TDP2, THBS1, TLN1, TLR2, TM4SF19, TMEM38B, TNFAIP6, TNIP1, TNIP3, TREM1, TSC22D1, TXNRD1, UBALD2, UBC, UBE2D1, UPP1, WTAP, XBP1, ZBTB43, ZFAND2A, ZP3

Column: pbio.3002124.s007.xlsx-Myeloid-Unnamed_2
Genes (123): ABHD2, ACTR2, ADAM10, ADGRE2, AIF1, ALOX5, ALOX5AP, ANPEP, APLP2, ARHGAP18, C5AR1, CCL7, CCR1, CD14, CD164, CD226, CD300E, CD52, CD53, CD9, CD93, CFD, CLEC5A, CLEC7A, CLIC1, COTL1, CSF1R, CTSD, DDX60L, DHRS3, DHRS9, DOCK10, DOK2, DUSP6, ENG, FABP5, FBP1, FCGR3A, FCGRT, FLNA, FLNB, FOS, FUCA1, GAPDH, GCHFR, GLIPR1, GLUL, GMFG, GPCPD1, GSTO1, H3-3A, HAVCR2, HCST, HIF1A, HPSE, HS3ST1, IER5L, IFNGR1, IRAK1, IRF2BP2, ITGA5, ITGAE, ITGB1, JAKMIP2, KCTD12, LAIR1, LAPTM5, LCP1, LGALS3, LGMN, LIMS1, LRPAP1, LST1, MAFB, MAP3K8, MCEMP1, MCUB, ME2, MERTK, MPP1, MT-ND3, NCBP3, NCEH1, NCKAP1L, NDUFB2, NUP214, OLR1, PECAM1, PFDN5, PHLDA1, PLIN2, PLXDC2, PSAP, RNASE1, S100A11, S100A12, S100A4, S100A6, S100A8, S100A9, SAMHD1, SCARB2, SDC2, SH3BGRL3, SKIL, SLA, SLC11A1, SLC43A2, SORL1, SRGN, STXBP2, TGFBI, TGM2, THBD, TIMP1, TPST1, TSPO, TXNIP, TYROBP, VAMP8, VCAN, VEGFA, ZFP36L1

Column: pbio.3002124.s007.xlsx-Myeloid-Unnamed_3
Genes (185): ABHD12, ABHD2, ABI3, ACP5, ADAM28, AIF1, ANKH, ANKRD28, AP2S1, ARL4C, ASAH1, ATP5MC3, ATP6AP1, ATP6V0A1, ATP6V0D2, BST2, C1QA, C1QB, C1QC, C5AR2, CAMK1, CCR1, CD109, CD300A, CD300LF, CD36, CD68, CD9, CEBPD, CHCHD10, CKLF, CLEC7A, CLN8, COTL1, CPVL, CSF1R, CST3, CTSA, CTSB, CTSC, CTSD, CTSH, CTSS, CTSZ, CXCL16, CYB561A3, CYP27A1, DAB2, DHRS3, DNASE1L3, DNMT1, ENTPD1, FABP5, FAM20C, FCGR2A, FCGR2B, FCGRT, FGL2, FPR3, FUCA1, FYB1, GALM, GAS7, GCLC, GGT5, GLA, GLO1, GM2A, GNPTAB, GPAT3, GPCPD1, GPNMB, GRN, H4C3, HEXA, HEXB, HIC1, HLA-DMA, HLA-DMB, HLA-DRA, HLA-DRB5, HMGB3, HMOX1, HNRNPH1, ID3, IER5L, IFI30, IL3RA, IL7R, INSIG1, IQGAP2, ITGAE, ITGB2, ITGB5, ITGB7, ITM2B, JAML, KCNK6, KCTD12, KIAA0930, LAMP1, LGALS3, LGALS9, LGMN, LIPA, LMNA, LPAR6, LPCAT2, LPXN, LRPAP1, LYZ, MACROH2A1, MARCHF1, MFSD12, MMP1, MMP10, MMP12, MMP9, MPEG1, MRC1, MS4A4A, MT-ATP6, MT-ATP8, MT-CO2, MT-CO3, MT-ND1, MT-ND2, MT-ND3, MT-ND4L, MT-ND5, MYO1F, NAIP, NCF4, NKG7, PDK4, PLA2G7, PLD3, PLXDC2, PMP22, PRDM1, PSAP, PTPN6, PTPRC, PYCARD, RB1, RCBTB2, RGL1, RGS10, RGS12, RNASET2, RNF213, RUNX3, SAMHD1, SCARB2, SDF2L1, SDS, SDSL, SEMA6B, SGK1, SLC1A4, SLC25A5, SLC26A11, SLC31A1, SLC44A1, SLC7A8, SLC8A1, SOAT1, SPINT2, STAB1, TBXAS1, TCIRG1, TFRC, TGFBI, TIMP2, TMEM138, TSC22D3, TTYH3, VAMP8, VEGFB, VMO1, VSIR, ZFP36, ZFP36L2, ZFYVE16, ZNF385A

Column: pbio.3002124.s007.xlsx-Myeloid-Unnamed_4
Genes (552): ABCA5, ABCB10, ABCC4, ACAT2, ACOT9, ACTB, ACTG1, ACVR1C, ADAM19, ADAM8, AEBP2, AFDN, AGRN, ALCAM, ALDH1B1, ALDH2, ALG2, ALPK2, ANK3, ANKLE2, ANKRD33B, ANP32A, ANTXR2, ANXA6, ANXA7, APOBEC3G, APPL1, APRT, ARAP2, ARHGAP10, ARHGAP45, ARID1B, ARL6IP5, ARPP19, ASMTL, ATF5, ATRX, B2M, BASP1, BATF3, BCL2, BCL2A1, BCL2L1, BCL2L11, BCL7C, BCL9L, BIRC2, BIRC3, BLVRA, BMAL2, BMP2K, BTN2A2, BUB3, CALCRL, CASP3, CASP7, CBLB, CBX6, CCDC28B, CCDC50, CCL17, CCL19, CCL22, CCM2, CCNG2, CCR7, CCSER2, CD200, CD274, CD40, CD74, CD80, CD83, CD86, CDC42SE2, CDK2, CDK6, CDKN1A, CDYL2, CELF2, CEP135, CEP350, CERS6, CFP, CHD3, CHST2, CIITA, CKB, CLEC2D, CLIC2, CLINT1, CMTM6, CNN2, COA1, COMMD1, COTL1, CREM, CRIP1, CRLF2, CSF2RA, CSRP2, CST3, CST7, CSTA, CTSC, CUL1, CXCL16, CXCR4, CYB5A, CYRIA, CYTH1, CYTIP, DAAM1, DAPK1, DAPP1, DBI, DBNL, DCAF6, DDB2, DENND4A, DNAJC15, DNAJC21, DPYSL2, DSC2, DSG2, DST, DUSP22, DUSP4, DUSP5, EBI3, ECE1, EDEM1, EDF1, EEF1A1, EEF1B2, EHF, EID1, EIF3E, EMP2, ENSA, EPM2AIP1, EPS15, EPSTI1, ERCC6, ERG28, ERGIC1, ERICH1, ETV3, ETV6, EZR, FAM162A, FDFT1, FDPS, FKBP5, FLT3, FNBP1, FOXN3, FOXP1, FSCN1, FSD1L, FYTTD1, GABARAPL2, GADD45A, GADD45B, GAS6, GBP1, GCSAM, GLS, GNPTAB, GPBP1, GPR132, GPR137B, GPR157, GPR171, GPR183, GRAMD1A, GRHPR, GRK3, GRSF1, GSN, GSTP1, H1-10, H2AZ1, H6PD, HDGFL3, HINT1, HIVEP1, HLA-C, HLA-DMA, HLA-DOA, HLA-DOB, HLA-DPA1, HLA-DPB1, HLA-DQA1, HLA-DQA2, HLA-DQB1, HLA-DRA, HLA-DRB1, HLA-DRB5, HLA-F, HMGCS1, HMGN1, HMGN3, HMSD, HNRNPR, HOMER2, ID2, IDI1, IDO1, IKZF1, IL13RA1, IL15, IL1R1, IL2RA, IL2RG, IL32, IL4I1, IL7R, INSM1, IRF1, IRF4, ISCU, ISG20, ITGA4, ITM2C, JPT1, JUNB, KDM2B, KIF2A, LAD1, LAMP3, LAP3, LDHA, LDHB, LIMCH1, LITAF, LMNB1, LRRK1, LSP1, LY75, LYSMD2, LYST, LYZ, MACF1, MACROH2A2, MALT1, MAP3K1, MAP3K13, MAP3K14, MAP4, MAP4K4, MARCHF9, MARCKS, MARCKSL1, MBOAT2, MCM5, MCOLN2, MGLL, MINK1, MMD, MOB1A, MREG, MRPL14, MRPS6, MSMO1, MSRB1, MT-ND6, MTHFD2, MTHFR, MTMR4, MVD, MYH11, MYL6, MYO1C, MYO1G, MZT2A, MZT2B, N4BP2L1, NAA25, NABP1, NAP1L1, NAV1, NCCRP1, NCK2, NCOA7, NDE1, NET1, NFIL3, NFKB1, NFKB2, NFKBID, NIBAN1, NIT2, NME3, NMRK1, NPM1, NQO2, NR4A3, NRP2, NUB1, NUCKS1, OPN3, ORAI1, OSTF1, OTULIN, P2RY10, P2RY8, PABPC1, PACS1, PALLD, PARK7, PARP14, PDCD5, PDCL3, PEBP1, PFN1, PHKB, PHPT1, PIK3CA, PLAAT3, PLAGL1, PLEKHA5, PMAIP1, PNMA1, POGLUT1, PPA1, PPDPF, PPIA, PPM1B, PPM1K, PPP1R14A, PPP1R16B, PPP2R5C, PRMT1, PSD3, PSIP1, PSMB9, PSME1, PSME2, PTGES2, PTGIR, PTMS, PTP4A2, PTP4A3, PTPN1, PVR, RAB11FIP1, RAB29, RAB30, RAB5B, RAB8B, RAB9A, RABGAP1L, RAMP1, RAP2A, RASGRP2, RASSF2, RASSF4, RCN1, REL, RELB, REPIN1, REST, RFTN1, RFX5, RGS1, RHOF, RNASEH2B, RNF115, RNF145, RNF19B, ROBO1, RPL10, RPL10A, RPL11, RPL12, RPL13, RPL13A, RPL14, RPL18, RPL18A, RPL19, RPL21, RPL22, RPL23A, RPL24, RPL26, RPL27A, RPL29, RPL3, RPL30, RPL31, RPL32, RPL34, RPL35, RPL35A, RPL36, RPL36A, RPL37, RPL37A, RPL4, RPL5, RPL6, RPL7, RPL7A, RPL8, RPL9, RPLP0, RPLP1, RPLP2, RPS10, RPS11, RPS12, RPS13, RPS14, RPS15, RPS15A, RPS16, RPS18, RPS19, RPS2, RPS21, RPS23, RPS24, RPS25, RPS27A, RPS27L, RPS29, RPS3, RPS3A, RPS4X, RPS5, RPS6, RPS7, RPS8, RPS9, RPSA, RUBCN, RUFY3, RUNX2, S1PR1, SAMSN1, SEC61B, SEPTIN11, SERPINB1, SERPINB9, SET, SH3PXD2A, SIAH2, SINHCAF, SIRAL2, SLC15A4, SLC25A3, SLC25A6, SLC38A1, SLC5A3, SLC5A6, SLCO5A1, SMAP2, SMIM14, SNN, SOCS1, SOCS2, SOX4, SPECC1, SPINT2, SPRED2, SQLE, SREBF2, SRI, ST8SIA4, STARD4, STARD7, STAT5A, STK4, STMN1, SUB1, SULF2, SUMO2, SWAP70, SYNGR2, SYNPO, SYNPO2, TAGLN2, TAMALIN, TAP1, TAP2, TAPBP, TBC1D10A, TBC1D13, TBC1D4, TBC1D8, TBCB, TES, TFRC, THOC7, TIAM1, TIFAB, TMEM120B, TMEM123, TMEM131, TMEM14B, TMEM14C, TMEM176A, TMEM176B, TMSB10, TMSB4X, TNFAIP2, TNFAIP3, TNFAIP8, TNFRSF11A, TNFRSF18, TNFRSF4, TNFRSF9, TNFSF13B, TOMM34, TOR1AIP2, TRADD, TRAF1, TRAF4, TRAFD1, TRIP10, TSPAN15, TSPAN33, TSTD1, TTYH2, TUBA1A, TUBB, TUBB2A, TVP23A, TXN, UBE2F, USP53, VDAC1, VDAC3, VMO1, VOPP1, WDR33, WNT5B, YBX3, YPEL5, YWHAQ, ZBTB10, ZBTB38, ZC3H7B, ZDHHC18, ZER1, ZFP36L1, ZNF22, ZNG1E, ZNRF1, ZSCAN2

Column: pbio.3002124.s007.xlsx-T-NK_cells-Unnamed_1
Genes (95): AIF1, CCR7, CD27, CD48, CD8B, EEF1A1, EEF1B2, EEF2, EIF3E, FYB1, GIMAP4, GIMAP7, GZMM, KLF2, LDHB, LEF1, LTB, MAL, NELL2, NOP53, PABPC1, PASK, PRMT2, RGS10, RIPOR2, RPL10, RPL10A, RPL11, RPL12, RPL13, RPL13A, RPL14, RPL18, RPL18A, RPL19, RPL21, RPL22, RPL23, RPL23A, RPL26, RPL27, RPL27A, RPL29, RPL3, RPL30, RPL31, RPL32, RPL34, RPL35, RPL35A, RPL36, RPL36A, RPL37, RPL37A, RPL38, RPL39, RPL4, RPL6, RPL7, RPL7A, RPL9, RPLP2, RPS10, RPS11, RPS12, RPS13, RPS14, RPS15, RPS15A, RPS16, RPS18, RPS19, RPS2, RPS20, RPS21, RPS23, RPS24, RPS25, RPS26, RPS27, RPS27A, RPS28, RPS29, RPS3, RPS3A, RPS4X, RPS5, RPS6, RPS7, RPS8, RPS9, SELL, TCF7, TRAF3IP3, UBA52

Column: pbio.3002124.s007.xlsx-T-NK_cells-Unnamed_2
Genes (27): ARID5B, BATF, BIRC3, CD27, CD74, CTLA4, FOXP3, GLRX, HLA-A, IL2RA, IL32, ISG15, ISG20, LAIR2, LGALS3, LTB, NCOR2, RPS26, RTKN2, S100A4, SAT1, TBC1D4, TIGIT, TMSB10, TNFRSF18, TNFRSF1B, TNFRSF4

Column: pbio.3002124.s007.xlsx-T-NK_cells-Unnamed_3
Genes (89): ADA, ADAM19, ANKRD12, ANXA2, ARPC1B, ARRDC2, B2M, BATF, BCL2L11, CACYBP, CAPZB, CCL20, CCR6, CD2, CD3D, CD3E, CD6, CD74, CD83, CD99, CEBPD, CLDND1, COTL1, CREM, CTSB, CTSH, CTSL, CXCR4, CXCR6, CYBA, ENO1, FOSB, FTH1, FURIN, GBP4, GBP5, GPR183, HLA-A, HLA-B, HLA-C, HLA-F, ICOS, ISCU, JUN, KLF6, LAPTM5, LGALS3, LGALS8, LIMS1, MAF, MFHAS1, MT-CO1, MT-CO3, NCOR2, PDCD4, PGAM1, PMEPA1, PPP1R15A, RALA, RGS1, RORA, RPS4Y1, S100A11, S100A4, S100A6, SAMSN1, SNX9, SPOCK2, SQSTM1, SRGN, STAT1, STING1, STK24, TAGLN2, TAP1, TGFB1, TGIF1, TIMP1, TMEM50A, TNFRSF25, TRAT1, TYMP, UBC, UCP2, USF2, YIPF5, ZFP36, ZFP36L2, ZNF267

Column: pbio.3002124.s007.xlsx-T-NK_cells-Unnamed_4
Genes (46): ALDOA, ANKRD28, AREG, C1orf56, CD69, CD7, CEBPD, CELF2, CREM, CTNNB1, DDIT4, DUSP1, ENTPD1, ERN1, EVI2B, FOS, FTH1, FTL, HMOX1, HPGD, ID2, IL7R, KLF6, KLRB1, LAYN, MIF, PGK1, PPP1R15A, PPP2R5C, RGS1, RORA, RPL17, RPS17, SEC61B, SELENOK, SESN1, SLC3A2, SPRY1, SQSTM1, SRGN, SYTL2, TNFAIP3, TSC22D3, TSPYL2, UBC, ZFP36

Column: pbio.3002124.s007.xlsx-T-NK_cells-Unnamed_5
Genes (10): ANXA1, IL7R, JAML, KIT, KLRB1, MT-ND3, MT-ND4L, RORA, S100A11, TNFAIP3

Column: pbio.3002124.s007.xlsx-T-NK_cells-Unnamed_6
Genes (38): ADGRG3, AKNA, ALOX5AP, AOAH, APOBEC3G, CCL4, CCL5, CD63, CLDND1, CLEC2B, CLIC3, CMC1, CST7, CTSW, FCER1G, GNLY, GZMA, GZMB, GZMM, HCST, HOPX, IL2RB, ITGA1, ITM2C, KLRC1, KLRD1, MAPK1, METRNL, MT-ND2, MT-ND3, MT-ND4L, NKG7, PIK3R1, PLAAT4, PLCG2, PRF1, TGFB1, TYROBP

Column: pbio.3002124.s007.xlsx-T-NK_cells-Unnamed_7
Genes (292): ACTG1, AHI1, ALYREF, ANAPC11, ANLN, ANP32B, ANP32E, APOBEC3G, ARHGAP11A, ARL6IP1, ARPC5, ASF1B, ASPM, ATAD2, ATAD5, ATP5IF1, AURKA, AURKB, BANF1, BARD1, BAZ1B, BIRC5, BLOC1S1, BRCA1, BRCA2, BUB1, BUB1B, BUB3, C12orf75, C21orf58, CALM2, CALM3, CARHSP1, CBX3, CBX5, CCDC18, CCDC34, CCNA2, CCNB1, CCNB2, CCNF, CDC20, CDC25B, CDCA2, CDCA3, CDCA5, CDCA7, CDCA8, CDK1, CDKN2C, CDKN2D, CDKN3, CDT1, CENPA, CENPE, CENPF, CENPH, CENPK, CENPM, CENPN, CENPU, CENPW, CEP55, CEP57, CHEK1, CIP2A, CKAP2, CKAP2L, CKAP5, CKS1B, CKS2, CLSPN, CNTRL, COX8A, DBF4, DCTN3, DDX39A, DEK, DEPDC1, DHFR, DIAPH3, DLGAP5, DNAJC9, DNMT1, DTYMK, DUT, E2F8, EBP, ECT2, ESCO2, EZH2, FABP5, FAM111A, FAM111B, FANCI, FBXO5, FDPS, FEN1, FOXM1, GGH, GINS2, GMNN, GNG5, GNLY, GPSM2, GSTP1, GTSE1, GZMB, H1-10, H1-2, H1-3, H1-4, H1-5, H2AC11, H2AC12, H2AC16, H2AC20, H2AX, H2AZ1, H2AZ2, H3C2, H4C3, HDGF, HELLS, HIRIP3, HJURP, HMGA1, HMGB1, HMGB2, HMGB3, HMGN1, HMGN2, HMMR, HNRNPA2B1, HNRNPAB, HNRNPD, HNRNPR, HP1BP3, HSP90AA1, HSPD1, IDH2, IFI16, ILF2, INCENP, ITGB3BP, JPT1, KIF11, KIF14, KIF15, KIF20B, KIF22, KIF23, KIF2C, KIF4A, KIFC1, KLRC1, KNL1, KNSTRN, KPNA2, LBR, LDHA, LGALS1, LIG1, LMNB1, LRRFIP1, LSM3, LSM4, LSM5, MACROH2A1, MAD2L1, MAP3K8, MAZ, MCM3, MCM4, MCM5, MCM7, MELK, MIS18BP1, MKI67, MND1, MRPL11, MRPL51, MT-ND6, MT2A, MXD3, MYBL2, MZT1, MZT2B, NAP1L1, NASP, NCAPD2, NCAPD3, NCAPG, NCAPG2, NCAPH, NDC80, NEK2, NKG7, NME1, NSD2, NUCB2, NUCKS1, NUDT1, NUF2, NUSAP1, ORC6, PCLAF, PCNA, PHF19, PHGDH, PHIP, PIF1, PKM, PKMYT1, PLK1, PLP2, POLQ, PPP1R14B, PRC1, PRKDC, PRR11, PSIP1, PSMC3, PTTG1, RACGAP1, RAD21, RAD51AP1, RAN, RANBP1, RFC4, RHEB, RPA3, RRM1, RRM2, SAC3D1, SAE1, SET, SFPQ, SGO1, SGO2, SHCBP1, SIVA1, SKA2, SKA3, SLC25A5, SMC1A, SMC2, SMC3, SMC4, SMS, SNRPB, SNRPD1, SPAG5, SPC24, SPC25, SPDL1, SRSF10, SRSF3, SSRP1, STMN1, SUPT16H, TACC3, TK1, TMEM106C, TMPO, TOP2A, TOPBP1, TPM4, TPR, TPX2, TROAP, TTF2, TTK, TUBA1B, TUBA1C, TUBB, TUBB4B, TXNRD1, TYMS, UBALD2, UBB, UBE2C, UBE2S, UBE2T, UHRF1, USP1, VIM, VRK1, WEE1, XCL2, ZNF706, ZWINT
